Paper: PMC10647095
Source: Rummagene, which extracts columns of genes from supplementary tables. Genes are given as human symbols even where the study used another organism, and not in the table's order.

Column: 12903_2023_3489_MOESM1_ESM.docx-2-Gene
Caption: data and clinical parameters of HNSCC patients were obtained from HNSCC-related mRNA datasets (GSE27020, GSE4**1**)  Additional file 1: Table S1. Clinical information of patients with HNSCC included in this study. Table S2. Baseline information of the included clinical samples. Table S3. The primer sequence information of qPCR experiment
Genes (5): GAPDH HOXB9 STC2 DTNA HS3ST1
